Paper: PMC11688061 (part 2 of 3)
Gene lists read by software from the paper's tables and supplementary files (Rummagene). Names were converted to human gene symbols, whatever the organism studied; row order is not kept.

Column: medi-103-e40809-s001.xlsx-S3-Gene
Genes (1829): AAAS, AAMP, AARS1, ABCC1, ABCC3, ABCD1, ABCD3, ABCE1, ABCF1, ABCF3, ABCG2, ABHD18, ABITRAM, ABR, ACAD8, ACADM, ACAT1, ACAT2, ACD, ACLY, ACOT13, ACSL1, ACSL4, ACTL6A, ACTN4, ACTR10, ACTR2, ACTR3, ACTR6, ADAM8, ADAM9, ADD3, ADGRE3, ADGRG1, ADGRG3, ADH5, ADIPOR1, ADM2, ADO, ADPRM, ADSS2, AGL, AGO1, AGO3, AGO4, AHSP, AKAP11, AKAP17A, AKR1B1, AKR7A2, ALAS2, ALCAM, ALDH5A1, ALDOA, ALG11, ALG5, ALOX5, ALS2CL, AMHR2, ANAPC2, ANGEL2, ANK1, ANKFY1, ANKRD12, ANKRD17, ANKRD46, ANKRD49, ANKZF1, ANP32E, ANXA1, AP1AR, AP1G2, AP2A2, AP3S1, AP5M1, APBB1IP, APIP, APLNR, APOBR, APOO, APPBP2, APPL2, AQP2, ARAF, ARB2A, ARF3, ARFGEF1, ARHGAP1, ARHGAP17, ARHGAP25, ARHGAP26, ARHGAP5, ARHGDIA, ARHGEF1, ARHGEF12, ARHGEF18, ARHGEF2, ARHGEF7, ARID1A, ARID4A, ARID5B, ARL1, ARL2, ARL6IP1, ARL6IP4, ARL6IP5, ARMC1, ARPC2, ARPC5, ARPP19, ASCC2, ASF1A, ASNSD1, ASTE1, ASXL2, ATG13, ATG2A, ATG3, ATG4A, ATG4B, ATG5, ATN1, ATP11B, ATP13A2, ATP13A3, ATP2A3, ATP2C1, ATP5F1C, ATP5IF1, ATP5MC1, ATP5MC3, ATP5MF, ATP5MG, ATP5MJ, ATP5PB, ATP5PF, ATP5PO, ATP6AP1, ATP6AP2, ATP6V0A1, ATP6V1C1, ATP6V1G1, ATR, ATRAID, ATRX, ATXN2L, ATXN7, AUH, AVPR1B, B3GAT3, B3GNT4, BABAM1, BABAM2, BACH1, BAG2, BAHD1, BASP1, BAZ1A, BBOF1, BBS10, BBX, BCAP29, BCAS2, BCAS3, BCL2L13, BCL6, BCOR, BCR, BET1, BICRA, BID, BIRC2, BIRC3, BLVRA, BLVRB, BMAL1, BMI1, BNIP1, BPGM, BRD1, BRWD1, BTBD1, BTBD9, BTG3, BTN2A1, BUB3, C11orf58, C17orf75, C19orf53, C1D, C1GALT1, C1GALT1C1, C2CD5, C5orf22, C6orf120, CA1, CAAP1, CAB39, CABIN1, CACNA1F, CACNG4, CACYBP, CAD, CADM3, CALM2, CAMLG, CAMTA2, CANT1, CANX, CAPN1, CAPN15, CAPZA1, CAPZA2, CASD1, CASP3, CASS4, CATSPERZ, CAV3, CBFA2T2, CBX1, CBX3, CCDC9, CCDC90B, CCDC91, CCNB1IP1, CCNC, CCNG1, CCNG2, CCNH, CCNJL, CCNL2, CCT2, CCT4, CD19, CD209, CD22, CD2AP, CD37, CD3D, CD3G, CD4, CD46, CD48, CD52, CD55, CD6, CD69, CD74, CD79A, CDA, CDC34, CDC37L1, CDC40, CDC42EP3, CDC73, CDK4, CDK5RAP3, CDK8, CDKN2AIP, CEBPZ, CEMIP2, CENPC, CEP164, CEP57, CEP76, CEP83, CGRRF1, CHAC1, CHCHD2, CHCHD7, CHD3, CHD9, CHERP, CHIC2, CHMP1B, CHMP5, CHPF2, CHPT1, CHRNB2, CHST15, CHSY1, CHUK, CIAO2B, CIC, CILK1, CKAP2, CKAP5, CKLF, CKS1B, CLASP1, CLASP2, CLASRP, CLDND1, CLEC16A, CLIC1, CLINT1, CLK1, CLK2, CLN3, CLN5, CLNS1A, CLPTM1, CLSTN1, CLU, CMC2, CNGB3, CNIH1, CNN2, CNOT1, CNOT7, CNOT8, CNPY2, CNR2, COL11A2, COMMD3, COMMD8, COPS4, COPS5, COPS8, COPZ1, COQ2, CORO1A, CORO7, COX4I1, COX5B, COX6A1, COX6C, COX7A2, COX7C, COXFA4, CPA4, CPD, CREBBP, CREBL2, CREM, CRLF3, CRNKL1, CRTC1, CRYZ, CRYZL1, CS, CSE1L, CSF2RB, CSF3R, CSGALNACT2, CSK, CSNK1A1, CSNK1G3, CSTA, CSTF2T, CTC1, CTCF, CTTN, CUL2, CUL5, CUL9, CUTA, CUTC, CXCR1, CXXC1, CYCS, CYP4F2, CYTH1, CYTH4, DAD1, DAPK2, DAPK3, DAZAP2, DBF4, DBI, DCPH1, DCTN1, DCTN4, DCUN1D1, DCUN1D4, DDX1, DDX3X, DDX3Y, DDX41, DDX42, DDX50, DEDD, DEF6, DEK, DENND1C, DENND3, DENND4A, DENND4B, DENND5A, DEPDC5, DERL2, DGKA, DGKD, DHX15, DHX29, DHX30, DHX34, DHX40, DHX8, DIMT1, DIPK1A, DLK2, DMBT1, DNAH3, DNAJA1, DNAJB6, DNAJB9, DNAJC11, DNAJC15, DNAJC24, DNAJC8, DNAJC9, DNM1L, DNMT1, DNTTIP2, DPAGT1, DPM1, DPM2, DPY19L4, DPYD, DRC4, DRD5, DRG1, DRP2, DSE, DTWD1, DUSP11, DUSP12, DUSP8, DUT, DYNC1H1, DYNC1I2, DYNLT3, DYRK4, DYSF, EBAG9, EBLN2, EBNA1BP2, ECE1, ECHDC1, ECT2, EDF1, EED, EEF1B2, EFCAB7, EFR3A, EGFL7, EHBP1L1, EHD1, EHD3, EHMT2, EID1, EIF2AK1, EIF2AK2, EIF2D, EIF3G, EIF3J, EIF4A2, EIF4E, ELAVL1, ELF2, ELF4, ELL2, ELOB, EMC2, EMC6, EMG1, EML3, ENG, ENOPH1, ENPP4, ENY2, EP400, EPB42, EPN1, ERCC1, ERGIC2, ERH, ERI2, ESD, ESYT1, ETAA1, ETFA, ETHE1, ETNK1, ETV4, EVI2B, EVX1, EWSR1, EXOC1, EXOSC10, EXOSC8, FAHD2A, FAIM, FAM117A, FAM13B, FAM168A, FAM168B, FAM193A, FAM193B, FAM32A, FAM53B, FAM53C, FANCG, FAS, FASTKD1, FASTKD2, FAU, FBRS, FBXL15, FBXO28, FBXO38, FBXO46, FBXO5, FBXO7, FCER2, FCGR2C, FCGRT, FCHO1, FCHSD2, FDX1, FECH, FEZ2, FHIP2B, FHL2, FKBP1B, FKBP3, FLI1, FLII, FLNA, FLOT2, FLT3LG, FMNL1, FMO2, FNTA, FOS, FOSL1, FOXA2, FPGT, FPR2, FRG1, FTO, FUBP1, FUS, FUT7, FXR2, G3BP2, G6PD, GAB2, GADD45GIP1, GAK, GALNT1, GALNT3, GALR3, GANAB, GATA1, GBE1, GBF1, GCN1, GCOM1, GDI1, GDPD2, GEMIN6, GFUS, GGA3, GGCT, GGT5, GID4, GIMAP6, GIN1, GJA8, GJB4, GLI3, GLRX2, GLRX5, GLT8D1, GMFB, GMIP, GMNN, GMPR, GNAI3, GNB2, GNE, GNL3, GNLY, GNPAT, GNRH2, GOLGA7, GOLT1B, GP1BA, GPALPP1, GPBP1L1, GPD1, GPN1, GPN3, GPR132, GPR18, GPR52, GPR65, GPX7, GRIN2A, GRIP2, GSK3A, GSN, GSPT1, GSTM5, GSTO1, GTF2A2, GTF2E1, GTF2H5, GTF3A, GTF3C1, GTF3C3, GTPBP8, GUCA2A, GYPA, GYPB, GYPC, GYS1, H2AZ1, HAGH, HAT1, HAUS3, HAX1, HBD, HBQ1, HCFC1, HCFC2, HCK, HDAC4, HDAC5, HDGF, HDLBP, HERC1, HERC5, HGH1, HGS, HHEX, HHLA1, HIBCH, HIF1A, HIKESHI, HINT1, HIPK2, HIVEP1, HIVEP2, HIVEP3, HLTF, HLX, HMBS, HMGB1, HMGB2, HMGCR, HMGN1, HMGN4, HMGXB3, HNF1B, HNRNPA0, HNRNPF, HNRNPH3, HNRNPUL1, HOXB1, HOXC11, HPF1, HPRT1, HPS1, HPX, HS2ST1, HSBP1, HSD17B10, HSP90AA1, HSP90AB1, HSPA13, HSPA14, HUWE1, HYOU1, ICAM2, ICAM3, ICE1, ICE2, ICOS, IDH1, IDI1, IFI44L, IFIT3, IFNGR1, IFNGR2, IFRD1, IFT57, IGBP1, IGF2, IGF2BP2, IGF2R, IKBKB, IL13, IL2RB, ILF2, IMPA1, INF2, INPP5D, INTS5, INTS9, IPO7, IRAK4, IRF7, IRS2, ISG15, IST1, ISYNA1, ITGA2B, ITGAL, ITGAV, ITM2A, ITPKB, ITPRID2, IVNS1ABP, JAK1, JAK2, JMJD1C, KANK2, KAT7, KAT8, KATNBL1, KBTBD2, KCTD9, KDM3A, KDM4B, KDM5D, KDM7A, KEL, KHDC4, KHSRP, KIAA0232, KIF21B, KIF5B, KIN, KLF1, KLF15, KLF2, KLHDC2, KLHL12, KLHL2, KLHL20, KLHL21, KLHL26, KLHL9, KLK6, KRR1, KRTAP5-9, KTN1, KYAT3, LACTB2, LAMC3, LAMP1, LAMP2, LAMTOR3, LANCL1, LAPTM4A, LARP1, LARP4, LCK, LEMD3, LGALS3, LILRA2, LIN7C, LLGL1, LLGL2, LMF2, LRRC32, LRRC40, LRRC47, LRRC61, LSM1, LSM14B, LSM2, LSM7, LSM8, LSP1, LST1, LTN1, LXN, LYRM4, LYSET, LZTFL1, MAD2L1BP, MAGED1, MAIP1, MAK16, MAML1, MANBA, MAP1S, MAP2K1, MAP3K2, MAP4, MAP4K3, MAP4K5, MAP7D1, MAPK6, MAPKAPK2, MARK2, MAST3, MATR3, MBNL1, MBNL3, MCFD2, MCMBP, MCOLN1, MCTP2, MCTS1, MDFIC, MDH1, ME2, MED12, MED15, MED23, MED4, MEMO1, MEN1, MEPCE, METTL18, MFSD2B, MGAT4A, MGRN1, MICU2, MIF, MINDY1, MINDY3, MINPP1, MIS12, MKKS, MKRN1, MMADHC, MMP17, MMP9, MMUT, MOB1A, MOB4, MOCS2, MOGS, MORF4L1, MORF4L2, MOSPD1, MPC2, MPI, MPP1, MRPL11, MRPL15, MRPL17, MRPL22, MRPL3, MRPL33, MRPL39, MRPL40, MRPL42, MRPL46, MRPL48, MRPL57, MRPL58, MRPL9, MRPS11, MRPS14, MRPS15, MRPS16, MRPS18A, MRPS22, MRPS28, MRPS31, MRPS33, MRPS35, MRPS7, MRS2, MSL2, MSRB1, MTF2, MTHFD2, MTMR6, MTREX, MTX1, MTX2, MUC5AC, MVP, MXD1, MXI1, MYBBP1A, MYBL1, MYC, MYCBP, MYG1, MYH9, MYL12B, MYL4, MYL6, MYMX, MYNN, MYO15B, MYO18A, MYO1F, MYO9B, MYOD1, MZF1, N4BP1, NABP1, NADK, NAE1, NAP1L1, NAP1L3, NARS1, NARS2, NAT1, NAT10, NBEAL1, NBR1, NCF1, NCF4, NCOA3, NCOA6, NDOR1, NDUFA13, NDUFA6, NDUFA7, NDUFA8, NDUFAB1, NDUFAF4, NDUFB11, NDUFB2, NDUFB6, NDUFB8, NDUFS3, NDUFS5, NDUFS8, NDUFV2, NECAP1, NEDD4L, NEDD8, NEDD9, NEK7, NETO2, NFAT5, NFATC3, NFE2L1, NFIL3, NFIX, NFRKB, NFU1, NFYC, NGLY1, NHP2, NIF3L1, NINJ1, NIPBL, NIPSNAP2, NISCH, NIT2, NKG7, NMD3, NME1, NME7, NOC2L, NOC3L, NOLC1, NOMO2, NOP2, NPFF, NPHS2, NPIPA1, NPTN, NRAS, NRBF2, NRBP1, NRGN, NRIP1, NSD1, NSMCE4A, NT5C1B, NT5C2, NTHL1, NUAK2, NUCB2, NUDT15, NUDT21, NUP153, NUP37, NUP42, NUP50, NUP58, NUP88, NUP93, NXT2, OAS1, OASL, OBI1, OGA, OGDH, OLA1, OR10J1, ORC3, ORC4, OS9, OSBP2, OSBPL2, OTUB1, OVOL3, OXLD1, OXR1, OXSM, P2RX5, P4HA1, PACS1, PADI4, PAF1, PAFAH1B1, PAIP1, PAK1, PAK1IP1, PAK2, PALB2, PAMR1, PAQR3, PARK7, PATZ1, PAXBP1, PAXIP1, PBX1, PBX2, PCF11, PCID2, PCMT1, PCNP, PCSK7, PDCD10, PDCD11, PDCD6IP, PDE4B, PDLIM7, PDP1, PDS5A, PDS5B, PDSS1, PELI1, PELI2, PEX11B, PF4, PFDN5, PFKFB1, PFKL, PGC, PGD, PGLYRP1, PGLYRP4, PHB1, PHB2, PHC2, PHIP, PHKG2, PHLDB1, PHTF1, PI4KA, PIAS4, PIBF1, PICALM, PIGA, PIGF, PIGK, PIGP, PIGR, PIK3C2A, PIK3CA, PIK3CD, PIKFYVE, PILRA, PIN1, PINK1, PIP4K2A, PIP5K1A, PKD1, PKM, PKMYT1, PLA2G4A, PLAAT4, PLAG1, PLCB2, PLCG1, PLD2, PLEC, PLEK2, PLEKHA6, PLEKHF2, PLEKHO2, PLGRKT, PLIN1, PLOD3, PLPPR2, PLXDC2, PMPCB, PNRC2, POLB, POLR1D, POLR2B, POLR2I, POM121C, PON3, POT1, POU2AF1, PPA2, PPCS, PPIA, PPIE, PPM1G, PPP1CA, PPP1CC, PPP1R8, PPP2CA, PPP2R1A, PPP2R3C, PPP2R5C, PPP2R5D, PPP3CB, PPP4R1, PPP6R2, PPRC1, PPWD1, PRB1, PRB3, PRCC, PRDM10, PRDX1, PRDX4, PRELID3B, PREPL, PRF1, PRIM1, PRKACA, PRKACB, PRKAR1A, PRKAR1B, PRKCB, PRKCD, PRKCI, PRKCSH, PRKD2, PRKDC, PRKRA, PRMT2IP, PRODH, PRP4K, PRPF18, PRPF31, PRPF39, PRPF40A, PRPF8, PRPH, PRPS2, PRR14, PRR15L, PRRC1, PRRC2A, PRRC2B, PRSS23, PRSS53, PSD4, PSMA1, PSMA2, PSMA6, PSMA7, PSMB1, PSMB6, PSMB7, PSMC2, PSMC6, PSMD10, PSMD12, PSMD14, PSMD3, PSMD6, PSME4, PSMF1, PSMG1, PTBP1, PTGS1, PTK2B, PTP4A1, PTPN2, PTPN22, PTPN6, PTPRCAP, PTPRT, PTRH2, PUM2, PWP1, PXN, PYGB, PYGL, QRICH1, RAB11FIP2, RAB14, RAB1A, RAB1B, RAB21, RAB22A, RAB28, RAB2A, RAB33A, RAB35, RAB3D, RAB3IL1, RAB5A, RAB5IF, RABGAP1, RAC2, RAD21, RAD23A, RAD23B, RADX, RALB, RALGAPB, RALGDS, RAN, RANBP10, RANBP6, RANBP9, RANGRF, RAP1B, RAP1GDS1, RAP2C, RAPGEF1, RARA, RARS1, RASA3, RASGRP1, RASSF2, RB1, RB1CC1, RBBP8, RBM10, RBM12, RBM14, RBM15, RBM38, RBM42, RBM47, RBM5, RBMX2, RBX1, RCHY1, RCN2, RCOR1, RECQL, REEP2, REEP5, RELA, RERE, RESF1, RETREG1, REV1, REV3L, RFC3, RFC5, RFK, RGS2, RHCE, RHD, RHOT1, RIN3, RINT1, RIOK2, RIOX2, RIPOR1, RIPOR2, RLIG1, RMDN1, RMND5A, RNASEH1, RNF10, RNF103, RNF111, RNF13, RNF130, RNF146, RNF170, RNF208, RNF24, RNF39, RNF40, RNF44, RNGTT, RO60, RPA3, RPAP1, RPAP3, RPE, RPF1, RPIA, RPL12, RPL17, RPL23, RPL24, RPL26L1, RPL27, RPL29, RPL3, RPL30, RPL32, RPL34, RPL35, RPL36, RPL39, RPL4, RPL41, RPL6, RPL7, RPL9, RPLP0, RPS10, RPS15A, RPS17, RPS18, RPS20, RPS21, RPS27, RPS3A, RPS4Y1, RPS5, RPS6KA1, RPS6KA3, RPS6KB1, RPS6KC1, RPS7, RPS9, RPSA, RRAGC, RRN3, RRP15, RSAD2, RSBN1, RSPH6A, RTCA, RTCB, RTRAF, RUBCN, RUFY2, RUFY3, RUNX3, RUVBL2, RWDD1, RWDD3, RXRB, S100A11, S100A6, S100A9, SAC3D1, SACS, SAFB, SAFB2, SAMD4B, SAMD9, SAMM50, SAMSN1, SAR1B, SARAF, SART1, SASH3, SBNO2, SCAF11, SCAF4, SCAMP4, SCFD1, SCP2, SDCBP, SDF4, SDHAF1, SDHAF3, SEC11A, SEC14L5, SEC16A, SEC22A, SEC23A, SEC24B, SEC24C, SEC31A, SEC61B, SEC62, SELENBP1, SELENOF, SELENOT, SELENOW, SELP, SELPLG, SEPHS1, SET, SETD2, SEZ6L2, SF3B2, SF3B4, SF3B5, SFI1, SFSWAP, SGK1, SH2B2, SHBG, SHLD2, SHOC2, SHQ1, SIAH1, SIAH2, SIGIRR, SIN3B, SIPA1, SIPA1L1, SIT1, SIVA1, SKAP2, SKIC3, SKIC8, SKP1, SLC14A1, SLC16A3, SLC19A1, SLC19A2, SLC1A5, SLC22A14, SLC25A24, SLC25A44, SLC25A46, SLC2A1, SLC2A3, SLC30A1, SLC30A9, SLC35A1, SLC38A10, SLC38A2, SLC38A6, SLC39A6, SLC3A2, SLC4A1, SLC4A2, SLC4A7, SLC5A2, SLC5A5, SLC66A1, SLC6A13, SLC6A8, SLC7A5, SLC7A6, SLC8B1, SLFN12, SLIRP, SLK, SMAD4, SMAD5, SMARCA2, SMARCA4, SMARCA5, SMARCC2, SMARCD2, SMARCE1, SMC2, SMC4, SMCHD1, SMG1, SMG9, SMNDC1, SNAPC3, SNCA, SNRK, SNRNP27, SNRPD2, SNRPG, SNX1, SNX11, SNX2, SNX4, SOCS5, SOD1, SP3, SPAG7, SPATA2, SPCS3, SPG11, SPIB, SPIN1, SPMAP2, SPOCK2, SPTAN1, SPTLC1, SPTSSA, SREBF2, SREK1, SRP14, SRP19, SRP72, SRP9, SRPK2, SRPRA, SRRD, SRSF1, SRSF5, SRSF7, SS18L1, SS18L2, SSR2, SSR4, SSTR4, SSUH2, ST6GAL1, ST6GALNAC2, ST8SIA4, STAG2, STAM2, STAT2, STAT3, STAT5A, STAT5B, STAT6, STAU2, STEAP4, STIM1, STIP1, STK10, STK17B, STK24, STK38L, STX11, STX1A, STX3, STX8, SUCLA2, SUCLG1, SUCO, SUN2, SUPT5H, SUPT6H, SURF1, SUSD6, SVIL, SYDE1, SYMPK, SYNGR1, SYNJ1, SYNRG, SYT2, SZT2, TAB2, TACR2, TAF1C, TAF1D, TAF2, TAF4, TAF6, TAF7, TAF9, TAF9B, TANK, TAOK2, TARS1, TASOR2, TAX1BP1, TBC1D10B, TBC1D13, TBC1D15, TBL3, TBPL1, TBX21, TCAP, TCEA2, TCERG1, TCOF1, TCP1, TDRD3, TDRD7, TECPR2, TECR, TENT2, TENT5C, TERF2, TERT, TET3, TEX30, TFB2M, TFCP2, TFEC, TGFBR2, TGFBR3, THAP1, THAP12, THUMPD1, THYN1, TICAM2, TIGAR, TIMP2, TIPARP, TJAP1, TLE3, TLN1, TLR4, TLR8, TM2D3, TM6SF1, TM9SF2, TM9SF4, TMA16, TMBIM6, TMCC2, TMED1, TMED10, TMED2, TMED3, TMED5, TMEM106B, TMEM123, TMEM126B, TMEM131L, TMEM135, TMEM208, TMEM214, TMEM243, TMEM259, TMEM267, TMEM33, TMEM38B, TMEM39B, TMEM41B, TMEM50B, TMEM59, TMEM94, TMEM9B, TMF1, TMOD1, TMPRSS6, TMX1, TNFRSF1A, TNIK, TNS1, TOGARAM1, TOMM20, TOMM7, TOMM70, TP53BP1, TPCN1, TPK1, TPP1, TPSG1, TRABD, TRAF1, TRAK1, TRAK2, TRANK1, TRAPPC13, TRAPPC2L, TRAPPC4, TRAPPC9, TRAT1, TREML2, TRIM10, TRIM26, TRIM28, TRIM58, TRIM74, TRMT13, TRMT61B, TRRAP, TSC2, TSEN34, TSLIG2, TSNAX, TSPAN5, TSPAN7, TSPO2, TTBK2, TTC13, TTC33, TTR, TUBD1, TUBGCP3, TVP23B, TXLNA, TXNDC9, TXNRD1, U2AF2, UBA1, UBA3, UBA7, UBAP2L, UBE2E1, UBE2G2, UBE2K, UBE2N, UBE2V2, UBE4B, UBL3, UBL5, UBP1, UBR5, UBXN8, UCHL3, UCHL5, UFC1, UFD1, UFL1, UGP2, UMPS, UNC50, UPF1, UQCR10, UQCR11, UQCRC2, UQCRH, UQCRQ, URI1, UROS, USE1, USF2, USO1, USP1, USP11, USP12, USP15, USP16, USP19, USP21, UTP11, UTRN, UTY, VAMP3, VAMP7, VAMP8, VARS1, VAT1, VAV3, VBP1, VCPKMT, VIPR2, VPS26A, VPS39, VPS4B, VPS52, VRK1, VRK2, VTI1B, WAPL, WASHC3, WASHC4, WBP11, WBP4, WDFY3, WDR1, WDR26, WDR37, WDR45, WDR47, WDR59, WDR6, WDR82, WDTC1, WWP1, XDH, XK, XPO6, YAF2, YBX2, YEATS4, YIF1A, YLPM1, YPEL5, YTHDF3, YWHAZ, ZAP70, ZBED5, ZBTB14, ZBTB18, ZBTB20, ZBTB43, ZBTB44, ZC3H14, ZC3H15, ZC3H3, ZCCHC10, ZDHHC18, ZDHHC4, ZER1, ZFAND1, ZFAND3, ZFYVE16, ZGPAT, ZHX2, ZMIZ1, ZMYM1, ZMYM3, ZMYND11, ZNF12, ZNF14, ZNF140, ZNF146, ZNF148, ZNF180, ZNF184, ZNF189, ZNF195, ZNF200, ZNF217, ZNF219, ZNF22, ZNF222, ZNF230, ZNF24, ZNF267, ZNF280D, ZNF281, ZNF282, ZNF292, ZNF302, ZNF318, ZNF32, ZNF354A, ZNF444, ZNF451, ZNF468, ZNF516, ZNF518A, ZNF547, ZNF574, ZNF592, ZNF692, ZNF7, ZNF75D, ZNHIT1, ZNHIT3, ZPR1, ZXDC, ZZZ3

Column: medi-103-e40809-s001.xlsx-S5-Gene_Symbol
Genes (1340): A2M, ABCB1, ABCB7, ABCB9, ABCC1, ABCC4, ABCC6, ABCC8, ABCC9, ABCD4, ABL1, ABO, ABT1, ABTB2, ACADM, ACADS, ACE, ACE2, ACER3, ACHE, ACP1, ACP2, ACR, ACSS2, ACTA2, ACTC1, ACTN1, ACTN2, ACVRL1, ADA, ADA2, ADAMTS13, ADAMTSL1, ADCY10, ADD1, ADH5, ADIPOQ, ADM, ADRB1, ADRB2, ADRB3, ADTRP, AFF4, AFG3L2, AGER, AGT, AGTR1, AHCY, AHR, AHSG, AIFM3, AIP, AKAP1, AKAP13, AKAP9, AKT1, ALAS2, ALB, ALDH2, ALDH5A1, ALG12, ALK, ALMS1, ALOX15B, ALOX5, ALPK3, ALPL, AMBRA1, AMD1, ANGPT1, ANGPT2, ANK1, ANK2, ANK3, ANKRD1, ANO2, ANO6, ANO7, ANTXR2, ANXA2, ANXA5, AP1M2, AP1S1, APOA1, APOA2, APOA4, APOB, APOC3, APOE, APOH, APP, AR, ARFGAP2, ARHGAP1, ARID4A, ARL5B, ARMC5, ARMH4, ARNT2, ARSA, ASH2L, ASNS, ASXL1, ATF3, ATF7, ATG13, ATG4D, ATM, ATP2A2, ATP2B3, ATP6AP2, ATP6V0A2, ATXN2, ATXN2L, ATXN3, AZU1, B2M, BABAM2, BAG3, BAZ1B, BAZ2B, BCAM, BCHE, BCL2L1, BCL7A, BCOR, BDNF, BGLAP, BHMT, BLZF1, BMP10, BMP6, BMPR1A, BMPR2, BPGM, BRAF, BRAP, BRCA1, BRCA2, BRCC3, BRD1, BRWD1, BST1, BTBD7, BTK, BTNL2, BTRC, C1S, C1orf198, C3, C4A, C4BPA, C5, CA2, CAAP1, CABIN1, CABLES1, CACFD1, CACNA1A, CACNA1C, CACNA1D, CACNA2D1, CACNA2D4, CACNB2, CALB2, CALCA, CALCOCO1, CALR, CALR3, CALU, CAMK2G, CAMSAP2, CAPN8, CASP1, CASP7, CASQ2, CAV3, CBL, CBS, CCDC106, CCDC50, CCDC6, CCDC93, CCL11, CCL2, CCL3, CCL5, CCND1, CCR2, CCR3, CCR4, CCR5, CCR6, CD14, CD163, CD177, CD274, CD28, CD36, CD4, CD40, CD40LG, CD46, CD55, CD58, CD59, CD63, CD68, CD79A, CD86, CD8A, CDAN1, CDH11, CDIN1, CDK17, CDK3, CDKN1B, CDKN2A, CDKN3, CEACAM8, CEBPA, CELF1, CEP20, CEP250, CEP41, CEP89, CES1, CETP, CFAP410, CFB, CFH, CFHR1, CFHR2, CFHR3, CFHR4, CFHR5, CFI, CFP, CGA, CGB5, CHD9, CHGA, CHI3L1, CHKB, CHRM2, CITED2, CKAP5, CLU, CNTN6, COL13A1, COL17A1, COL4A3, COPZ1, COX5A, COX7A2L, CP, CPB2, CPS1, CR1, CREB3, CREB3L1, CRELD1, CRH, CRLS1, CRP, CSF2, CSF3, CSF3R, CSGALNACT1, CSMD1, CSRP3, CST3, CT45A10, CTLA4, CTNNB1, CTSA, CTSB, CTSD, CTSG, CTXN2, CXCL12, CXCL8, CXCR3, CXCR4, CYB5R3, CYBA, CYBB, CYP11B1, CYP19A1, CYP1A1, CYP1A2, CYP2A6, CYP2C18, CYP2C19, CYP2C8, CYP2C9, CYP2D6, CYP3A4, CYP3A5, CYP4F2, CYP4V2, CYP51A1, CYP7A1, DAPK2, DBH, DBN1, DCAF15, DCAF5, DCAF8, DCHS1, DCPS, DDB2, DDIT3, DDX20, DDX31, DDX55, DES, DGKE, DGKZ, DHFR, DHPS, DHX35, DICER1, DIP2B, DMD, DNAH8, DNAJB5, DNAJC19, DNAJC6, DNASE2, DNM2, DNMT3A, DNMT3B, DPH1, DPYD, DPYSL5, DRD1, DRD2, DSC2, DSC3, DSG2, DSP, DSTYK, DTNA, DUSP2, E2F7, EDN1, EDNRA, EEF1AKMT2, EEF1D, EFEMP1, EGF, EGFR, EGLN1, EGLN2, EGR1, EIF2B1, EIF2S2, EIF4E, EIF5A, ELANE, ELK3, ELN, EML4, ENAM, ENG, ENO2, ENPP1, ENTPD1, EPAS1, EPB41, EPB42, EPHA3, EPHB1, EPHB4, EPHX1, EPN1, EPO, EPOR, EPRS1, ERCC3, ERN1, ESR1, ESR2, ETFDH, ETS2, ETV6, EYA4, EZH2, EZR, F10, F11, F12, F13A1, F13B, F2, F2R, F2RL2, F3, F5, F7, F8, F9, FA2H, FABP2, FABP3, FABP4, FADS1, FADS2, FAF2, FAM241B, FAM53B, FANCG, FARP2, FAS, FASTKD2, FBN1, FBXO32, FBXW9, FCGR2A, FCGR2B, FCGR3A, FCGR3B, FCHO2, FEZ1, FGA, FGB, FGF14, FGF18, FGF2, FGF23, FGFR1, FGFR4, FGG, FIP1L1, FIRRM, FIS1, FITM2, FKBP1A, FLNA, FLNC, FLT1, FLT3, FN1, FNBP4, FNIP1, FOXE1, FOXO1, FOXO3, FOXRED1, FRMD6, FTMT, FTO, FUNDC2, FZD3, G6PD, GAL, GAPDH, GAS6, GAST, GATA3, GATA4, GATA5, GATA6, GBA2, GC, GCH1, GCKR, GDF15, GEMIN5, GFRA1, GGCX, GH1, GHRH, GIGYF1, GJA1, GJA5, GJC1, GLA, GLI1, GLI4, GLS2, GNA11, GNA14, GNAL, GNAS, GNB2, GNRH1, GNRHR, GOLGA1, GORAB, GP1BA, GP6, GPAA1, GPATCH1, GPC3, GPD1L, GPI, GPR101, GPT, GPX3, GRIN2A, GRK5, GRP, GSDMD, GSN, GSR, GSTA1, GTF3C4, GYPC, H1-2, H1-3, H2AC18, H3C3, HAAO, HABP2, HADHA, HADHB, HAMP, HAPSTR1, HBA1, HBA2, HBB, HCFC1, HCN4, HDAC2, HDAC9, HDLBP, HECTD4, HERC1, HEY2, HFE, HGF, HHATL, HIC1, HIF1A, HINT1, HIP1R, HK1, HLA-A, HLA-B, HLA-DPB1, HLA-DQA1, HLA-DQB1, HLA-DRB1, HMG20A, HMGA2, HMGB1, HMGCR, HMGN1, HMGN4, HMOX1, HNF4A, HNRNPA1, HOXC9, HP, HPGD, HPRT1, HPS5, HRG, HS1BP3, HSPA5, HTR1A, HTR2A, HTT, IAPP, ICAM1, ICOSLG, ID2, IDH1, IDH2, IDH3A, IFNA1, IFNA2, IFNG, IFT52, IFT74, IGF1, IGF1R, IGF2, IGFBP1, IGFBP3, IL10, IL11, IL13, IL15, IL17A, IL18, IL18R1, IL19, IL1A, IL1B, IL1R1, IL1R2, IL1RN, IL2, IL21, IL2RA, IL2RB, IL3, IL33R, IL36G, IL4, IL4R, IL5, IL6, IL6R, IL9, ILF3, INS, INSL6, INSRR, INTS10, INTS4, IQGAP2, IRF1, ITCH, ITGA1, ITGA2, ITGA2B, ITGA3, ITGA4, ITGA5, ITGAM, ITGB1, ITGB2, ITGB3, ITPR3, IVD, JAG1, JAK1, JAK2, JAK3, JMJD1C, JPH2, JRK, JUNB, JUP, KANK2, KCNA2, KCNA5, KCNC1, KCND3, KCNE1, KCNE2, KCNE3, KCNE5, KCNG1, KCNG3, KCNH2, KCNIP2, KCNJ11, KCNJ12, KCNJ2, KCNJ3, KCNJ4, KCNJ5, KCNJ8, KCNK2, KCNK3, KCNK4, KCNQ1, KCNQ2, KDM4C, KDM6A, KDR, KIF20A, KIF25, KIFAP3, KIT, KITLG, KL, KLF4, KLHL26, KLK3, KLKB1, KMT2C, KNG1, KNTC1, KRAS, KRI1, KRR1, KRT74, L3MBTL1, LACTB, LAMA4, LAMP2, LAMTOR4, LBP, LCA5L, LCN2, LDB3, LDHA, LDLR, LEMD3, LEP, LEPR, LGALS3, LGALS3BP, LIFR, LINGO1, LIPC, LMAN2, LMBRD1, LMNA, LPA, LPL, LRAT, LRCH4, LRG1, LRP1, LRP4, LRRTM4, LSM14A, LTA, LTA4H, LTC4S, LYL1, LYVE1, MACROD1, MADD, MAF, MAN2B1, MAP1B, MAP3K21, MAP3K5, MAP4K4, MAPK1, MAPK8, MAPK8IP2, MAPKAPK5, MAPRE2, MAPRE3, MAS1, MASP2, MAST2, MB, MBL2, MCF2L, MCFD2, MDM2, MED12, MED22, MEN1, MEPCE, MERTK, MET, METAP2, METTL16, METTL18, MFGE8, MGP, MIB1, MIB2, MICA, MICB, MIPEP, MLANA, MLLT3, MLXIP, MMAA, MMAB, MMACHC, MMADHC, MMP1, MMP2, MMP3, MMP8, MMP9, MMRN1, MMUT, MOCS1, MOCS2, MPHOSPH9, MPL, MPO, MRI1, MRTFB, MSL2, MSN, MSRA, MT-ATP6, MT-CYB, MTAP, MTCP1, MTHFR, MTNAP1, MTOR, MTPN, MTR, MTRR, MUC1, MUC6, MVP, MYBPC1, MYBPC3, MYH11, MYH13, MYH6, MYH7, MYH7B, MYH9, MYL2, MYL3, MYL4, MYLK2, MYOT, MYOZ2, MYPN, MYRF, NAMPT, NAT2, NAV1, NAV2, NCAPH2, NCOA6, NCR2, NDE1, NDUFA1, NDUFAF2, NDUFS2, NDUFS7, NDUFS8, NEB, NEBL, NEUROG3, NEXN, NF1, NF2, NFE2L2, NFKB1, NFKBIA, NFKBIL1, NGF, NINJ2, NKX2-5, NKX2-6, NLRP2, NLRP3, NOA1, NONO, NOS1AP, NOS2, NOS3, NOTCH1, NOTCH3, NPPA, NPPB, NPPC, NQO1, NR1D1, NR1H2, NR2F2, NR3C1, NR3C2, NR4A2, NR5A1, NRBF2, NRG3, NRIP2, NSD1, NT5E, NTRK1, NTRK2, NTRK3, NUP155, NUP160, NUP188, NUP205, NUP37, OBP2B, OBSCN, ODC1, OLR1, OPLAH, OSMR, OTC, OTUD7A, P2RX6, P2RX7, P2RY1, P2RY12, P2RY4, PABPC3, PACSIN3, PAFAH1B1, PAFAH1B2, PALLD, PAPPA, PARD3B, PARP1, PARP10, PAWR, PBK, PBX1, PBXIP1, PCBP2, PCCB, PCNA, PCSK9, PDE11A, PDE4A, PDE4D, PDE5A, PDE8B, PDGFB, PDGFRA, PDGFRB, PDLIM3, PDPN, PDXDC1, PDZD9, PEAR1, PF4, PGPEP1, PGR, PHETA1, PHF21A, PHGDH, PI4KA, PI4KB, PIEZO1, PIEZO2, PIGA, PIGO, PIGU, PIK3C2A, PIK3CA, PIK3CD, PIK3CG, PIK3R1, PIP5K1A, PITPNM2, PITX2, PKHD1, PKLR, PKP2, PLA2G7, PLAA, PLAT, PLAU, PLAUR, PLCB3, PLCG1, PLCG2, PLEC, PLEK, PLEKHM2, PLG, PLK4, PLOD1, PLRG1, PLXNA4, PMM2, PNPLA8, PNPT1, POC5, POLE4, POMC, PON1, PON2, PPARA, PPARG, PPARGC1A, PPARGC1B, PPBP, PPIA, PPIC, PPID, PPIG, PPP1R35, PPP6R2, PRDM15, PRDM16, PRDM8, PRDX1, PREB, PRELID1, PRF1, PRKAA1, PRKAA2, PRKACA, PRKACB, PRKACG, PRKAG2, PRKAR1A, PRKAR1B, PRKAR2A, PRKAR2B, PRKCA, PRKCB, PRKCE, PRKCH, PRKN, PRKX, PRL, PROC, PROCR, PRODH, PROS1, PROZ, PRPF8, PRR7, PRRX1, PRSS53, PRX, PSAT1, PSMA3, PSMC3, PSMG1, PTEN, PTGIS, PTGS1, PTGS2, PTPN11, PTPN6, PTPN7, PTPRC, PTPRJ, PTPRT, PTX3, PYCR3, RAB11FIP3, RAD50, RAF1, RAI14, RAN, RANGRF, RAPGEF6, RARA, RB1, RB1CC1, RBM12, RBM20, RBP4, RDX, RECK, REEP3, RELN, REN, RET, RETREG1, REV3L, RFC4, RFX1, RHAG, RHD, RHOA, RHOB, RIC1, RIMS1, RIPK4, RIT2, RLF, RNASE2, RNASE3, RNASEH2A, ROBO4, ROCK1, ROS1, RPA1, RPL36A-HNRNPH2, RPL7A, RPLP0, RPLP1, RPLP2, RPS5, RRM1, RSRC2, RUBCN, RYK, RYR2, S100A10, S100A11, S100A12, S100A8, S100A9, SAA1, SAA2, SACK1H, SATB1, SBNO1, SCARA5, SCD, SCGB1A1, SCN10A, SCN1B, SCN2B, SCN3B, SCN5A, SCNM1, SCP2, SCT, SCYL3, SDHA, SDHB, SDHD, SEC23B, SELE, SELL, SELP, SELPLG, SEPTIN2, SERPINA1, SERPINA10, SERPINA3, SERPINA5, SERPINC1, SERPIND1, SERPINE1, SERPINF2, SERPING1, SETD2, SFTPA1, SFXN1, SGCB, SGCD, SGK1, SH2B3, SH2D4A, SHANK3, SHARPIN, SHBG, SHH, SIRAL1, SLC10A2, SLC17A5, SLC19A2, SLC22A5, SLC24A3, SLC2A1, SLC2A9, SLC30A5, SLC34A1, SLC35G2, SLC44A2, SLC4A1, SLC6A15, SLC6A4, SLC7A4, SLC9A1, SLCO1B1, SLCO1B3, SLCO2A1, SLPI, SMAP1, SMARCA2, SMG6, SMN1, SMN2, SMYD4, SNAP29, SNCA, SNTA1, SNX13, SOCS1, SOCS2, SOCS3, SOD1, SORBS2, SOX5, SP1, SPAAR, SPAG8, SPI1, SPINK1, SPP1, SPPL2A, SPTA1, SPTB, SRCIN1, SRFBP1, SRGAP1, SRRM2, SRRT, SRSF6, SST, ST3GAL4, STAB2, STAT1, STAT3, STAT4, STAT5A, STAT5B, STOM, STX10, STXBP5, SULT1A3, SUOX, SUPT4H1, SURF1, SURF2, SURF4, SURF6, TAB1, TACR1, TAF4B, TAFAZZIN, TBC1D4, TBC1D5, TBX20, TBX3, TBX5, TBXA2R, TC2N, TCAP, TCF4, TCN2, TET2, TF, TFF2, TFPI, TFPI2, TGFA, TGFB1, TGFB2, TGFB3, TGFBR1, TGFBR2, TGM1, THAP7, THBD, THBS1, THPO, TIMP1, TIPRL, TLE3, TLN1, TLR2, TLR4, TLR7, TLR8, TLR9, TMED1, TMEM14C, TMEM170B, TMEM43, TMEM70, TMPO, TMPRSS11D, TMX4, TNC, TNF, TNFRSF11B, TNFRSF1B, TNFRSF25, TNFSF13B, TNFSF14, TNFSF15, TNNC1, TNNI3, TNNT2, TP53, TPM1, TPMT, TPO, TPPP2, TRAF2, TRAF3, TRAF6, TRAFD1, TRB, TRDN, TRIM56, TRIM71, TRIP11, TRIR, TRMT1, TRPM3, TRPM4, TRPV2, TRPV4, TSC22D4, TSEN15, TSKU, TSNARE1, TSPAN15, TSPOAP1, TTF2, TTN, TTR, TUBGCP6, TYK2, TYR, TYRO3, U2AF1, U2AF2, UBA1, UBA7, UGCG, UGT1A1, UGT1A3, UGT1A6, UGT1A8, UGT1A9, UIMC1, ULK4, UNC119B, UNC80, USP48, USP54, USP8, VCAM1, VCL, VDR, VEGFA, VIM, VKORC1, VKORC1L1, VLDLR, VPS13A, VPS37B, VTN, VWF, WDR59, WDR81, WDR89, WNK1, WT1, WWOX, XIRP1, XK, YJU2B, ZBED4, ZC3H3, ZCCHC8, ZFHX3, ZFP36L1, ZFP64, ZFPM2, ZNF136, ZNF143, ZNF197, ZNF322, ZNF408, ZNF444, ZNF580, ZNF687, ZNHIT1, ZRSR2
